Gene lists read by software from the paper's tables and supplementary files (Rummagene). Names were converted to human gene symbols, whatever the organism studied; row order is not kept.

Genes (11): ANXA10, DSG3, SAA2-SAA4, C8A, TMEM196, ORM1, SAA4, AFM, PLG, SERPINB3, DSG1
Column: jitc-2022-006570supp001.pdf-1-Gene

Genes (21): NPY, MLH1, INSR, NUP50, MRPS31, GAD2, PPIL2, ISL1, INS, P4HB, IAPP, PRPH, GAD1, GM2A, G6PC2, ICA1, CPE, PTPRN, PDX1, HSPD1, HSPA5
Column: jitc-2022-006570supp001.pdf-3-Gene

Genes (12): XRCC3, ACCS, MIA3, HKDC1, ERCC6L2, NLRC5, TEP1, TANC1, ISG20L2, MAP1S, EIF4G2, MED16
Column: jitc-2022-006570supp001.pdf-5-Gene

Genes (22): BRD2, MED16, TGOLN2, HECTD1, SYK, PIGG, MUC6, CEMIP2, MTA2, NLRC5, DNM2, IVD, MKI67, MAN2A2, CYBC1, RNF213, ALPK2, ZNF717, NCBP3, ZEB2, PBLD, WNK2
Column: jitc-2022-006570supp001.pdf-7-Gene

Genes (6): ABCD4, MAP1S, FAM120B, SYNE2, NPLOC4, CDHR5
Column: jitc-2022-006570supp001.pdf-8-BTNL9

Genes (23): CEMIP2, BLTP2, MAP1S, MED25, HNRNPUL2, NLRC5, YTHDC1, TANC1, TEP1, MED16, ISG20L2, ETHE1, XRCC3, PON2, ACCS, ANKRD36, HKDC1, MIA3, EIF4G2, PXN, DNAJB11, ERCC6L2, ABCA2
Column: jitc-2022-006570.pdf-2-Gene

Genes (16): EIF4G2, BLTP2, ISG20L2, MIA3, ERCC6L2, NLRC5, CEMIP2, TEP1, MAP1S, ACCS, DNAJB11, TANC1, PON2, XRCC3, MED16, HKDC1
Column: jitc-2022-006570.pdf-3-Unnamed_1

Paper: PMC10008335
